Source: Rummagene, which extracts columns of genes from supplementary tables. Genes are given as human symbols even where the study used another organism, and not in the table's order.

Genes (571): ATAD3B, DCTN2, SFPQ, SPINDOC, ATP1A1, EEF2, PSMD11, SNRPB, PPP1R9B, HMGB2, HNRNPD, GIPC1, COPA, RPS15A, CTNNA1, PRPF31, ARF3, PFKFB2, RBM25, MFAP1, SF3A3, PPIA, SPECC1L, USP15, EIF3D, DSTN, KRT14, MYO1G, GSPT2, RBM39, PDCD6, RBBP4, RNASEH2A, SEPTIN9, ALDH1A3, PABPC1, TJP1, COPRS, PYCR1, RPLP0, H2BC12, KRT6A, RBM3, DDB1, HSP90AB1, ATP5PB, MGA, TCP1, PCMT1, JUP, MYO1D, ATP5PO, ACTC1, EVPL, RPLP1, SREK1, TUBAL3, ACAP1, MAT2A, GAPDH, YWHAG, SUB1, HNRNPA2B1, CAD, RPL21, FLNB, PSMC2, MYO5B, MTCL2, DDX46, HNRNPH1, MYO1E, CCDC124, PLEC, ERH, EIF3H, MCM3, MPRIP, H1-3, RPL3, SNRPD2, IVNS1ABP, ARF4, ACAP2, TUBB, PTBP1, RANBP9, KRT73, SERBP1, MRPS7, EIF3K, TPM4, DCAF13, SRSF8, KRT1, ARHGEF10, RPS18, NONO, FLII, EIF3I, PSMB6, SLAIN2, RBM10, PSMD6, ALYREF, TRIP6, RPL34, RPL11, RPS3A, VCP, UQCRC2, ACTG1, UBE2L3, PRPF6, CPSF7, RPS4X, LMNB2, DPP7, PSMD7, RPS6, CCAR1, CAMSAP3, CCT7, PGAM5, RPL12, KRT8, RPL4, RPL10A, MRPL38, SLC25A3, LSM14A, SPTBN1, U2SURP, COPG1, ATP5MK, RPS5, GSTP1, TRIM21, RPS7, SNRPD3, XRCC6, SPECC1, ATP5F1B, ACTR10, INPP5B, KIF5B, PSMA4, MRPS28, TMOD3, NSF, PRKDC, RPS27L, CDK1, TUBB4B, GSTO1, RPS10, ANXA1, DDX3X, HNRNPU, SVIL, GNAI3, MTA2, ACTBL2, RPS27A, TAF5, RPL23A, PPP2R2A, MYO18A, ALB, TUBB3, PPHLN1, PRPF8, MYH14, RARS1, SUMO3, GNB1, DHX9, MYO1C, MAP7, GAR1, FBLN2, RPS20, JAK1, AHCY, DDX41, SNRNP200, EEF1B2, RPL22, PPM1B, RASGEF1A, FLNC, CAPZB, TWF1, PSMC1, MYO5A, MRPS15, SCYL2, RPS12, RPL38, ATP5F1A, GTF2F2, IMPDH2, AKAP12, BRAF, LUC7L3, EIF1AY, RPL6, SRP14, CCT4, MAGEB2, ZRANB2, CCT3, EIF3F, DCD, EIF3M, CCDC92, TAF4, OR2AT4, PSMC3, GTPBP4, PHGDH, PSMD4, DOCK7, SPTAN1, CALU, LYAR, ITPRID2, PSMD2, NUDT21, PSMD1, KRT18, PSMC6, GTF2I, RBFA, LRCH3, CCT8, GMPS, KHSRP, PPIL4, RPS8, CHCHD1, RPSA, TUBB6, NUCLEOLIN, RAC2, PRDX6, ATP5F1C, HSPA8, CMBL, RPL24, RPS24, SNRPF, CARNS1, MRPS11, CFL1, RUVBL1, UQCRC1, THRAP3, HSP90AA1, CPSF6, TNXB, STK38, ACTR2, ROCK2, LDHA, PCNT, EIF4A1, PSMC4, PSMC5, CCT2, SF3B1, MRPL12, RPS29, ACTB, NOL7, SLC25A11, MYL6B, TOP1, RPL7, EEF1G, HMGA1, TAF12, PRDX1, RPS25, FBL, PSMD13, SPIN1, PRPF38B, RPS9, HNRNPUL1, H2AZ1, NAP1L1, EIF5B, SNRPD1, U2AF2, PPP1CA, SSR1, RPL29, EIF4A3, MTA1, EIF3E, RPL26, CAND1, MYO6, C19orf47, RPS28, TXNDC12, NPM1, RPL27, ITPR3, CCT5, RPL37A, HNRNPM, ACTR1A, TUBA4A, PSMD12, TOMM22, PSMD3, RPL17, RPS11, SRRM2, SFXN1, MYO1F, ARPC4, EIF3CL, DDX39B, FN3KRP, HSPD1, XRCC5, TUBB4A, KRT2, CTTN, EEF1A1, SRSF7, DNPEP, SNPH, RCN2, PHF5A, TMA16, BCLAF1, SPIN3, ACAT1, SF3B2, GSN, ARPC1B, PRMT5, GNS, SRSF11, NUP93, SLC25A5, RPS13, CGN, HSPA9, PFKP, SF1, QPCTL, UGDH, SACK1H, GSR, TIPE2, RPL27A, GSTO2, RPL18, EIF4B, EIF3B, ANKFY1, UBXN1, PFKFB3, ILF3, PLOD3, PDLIM5, EIF3A, CLTC, YBX1, H2BC11, EZR, PSMD10, TRIM22, MYL6, PPP1CB, TRMT112, DDX21, PPIG, TXN, RPL15, RPL8, DBN1, HSPB1, NPM3, SLC25A1, PUF60, RPS15, MYO1B, SIPA1L1, PRPSAP1, IGF2BP2, TMPO, KRT10, KRT6B, HNRNPA3, TPM1, WDR77, SNRNP70, HADHB, SSBP1, RPL31, FLNA, PRDX3, ZC3H8, TAB3, COXFA4, PIN4, EEF1D, EMD, PFN2, CTSB, KRT16, MYH2, FAU, LMNB1, TPM3, HNRNPL, SLTM, DDX5, SCAF11, CPOX, HDAC2, MBD3, STK38L, MRPL4, LUC7L2, PKM, CAPZA2, RIOK1, RPA1, HNRNPF, LIMA1, CCT6A, HBD, GNAI2, FRG1, HP1BP3, RAN, LMNA, RPL10, PRDX2, CLNS1A, PPIB, MCM7, FIP1L1, DEK, IQGAP1, FAM32A, ANKRD36, NME1, YWHAQ, MYH11, RPS16, PSMD14, NOP56, STON2, EIF6, PRPF38A, SART1, CAPZA1, ADSL, MAP7D2, DPP3, YWHAZ, FASN, RUVBL2, CSTB, ILF2, TUBA1B, EWSR1, MYH10, ARL6IP4, EPRS1, MYH9, RPL7A, KPNB1, PPP1CC, G3BP1, EIF3L, MAP3K7, RPS23, MOB2, SMARCD2, SUN2, RPL23, PPP1R12A, LGALS1, NOLC1, RPL28, HNRNPK, RPS27, ARPC2, DSP, RPL30, LTF, SLC2A1, HNRNPA1, RPS19, GNB2, SNRNP27, KRT9, ACTN4, CHCHD3, RPL35, RPS3, POLDIP3, PHB2, ABLIM1, EFTUD2, AHNAK, DHX15, KRT19, RPS19BP1, NASP, C1orf35, PHB1, SRSF3, PPP2CB, PSMD8, SLC16A3, ARGLU1, DSG2, SLC25A10, MOB1B, RPL22L1, HSPA5, ADAM8, TRIM28, CNN3, RPS14, PLEKHG3, IARS1, SF3B3, BAG2, RCC2, RSRC2, SLC25A6, KRT17, NACA, SH3TC2, FUS, RPL14, HNRNPH2, NT5C2, GAN, RPL36A, TAB1, RPS2, CORO1C, ANXA2, PAICS, KRT5, EDF1, CELSR2, PKP3, WDR26, HMGB1, TAF15, CIRBP, COL3A1, TUFM, ATP5MF, LRRFIP2, TARDBP, IMMT, FSCN1
Column: jci-135-173994-s154.xlsx-Interaction_MS_for_Vector-Gene_Symbol

Genes (663): CCT4, EIF3L, TRMT112, ACTN4, SRSF3, MYO1E, MYH14, RPL23A, NSF, RBMX, KRT5, CFL1, BRAF, ENTREP3, LMNB2, CAMSAP3, TXN, NPM1, GSN, ACOT9, HDAC2, TMEM33, DBN1, SPTLC1, ITPRID2, CTNNA1, ERH, LRRFIP2, SNRPD3, NLRP7, DDX3X, MRPS7, CTTN, PSMA4, RPS14, YME1L1, SLC25A10, MTA1, FRG1, ATP5PD, PRPF40A, UBE2L3, WDR26, ARL6IP4, SNRNP40, ROCK1, PFN2, NF2, POLR2H, NDFIP2, UQCRQ, HNRNPUL1, JAK1, AMOT, SSBP1, PRPF38B, P4HB, RPS15, STK38, ALYREF, DSG1, SLC25A3, GAPDH, ARHGAP20, ALDH1A3, CHERP, TUBB4A, DEK, RBFA, SCAMP4, TMEM51, GPX4, RPS9, EMD, HNRNPA0, DDX39A, MTA2, KRT19, ASPH, PSMD1, DPP3, STT3A, PSMD6, CCAR1, RPL22L1, SERPINH1, RPS19, HNRNPA2B1, WBP2, COPE, ANXA2, TMOD3, RPS20, FAT2, RPL3, SRRM2, HBD, CPSF6, PRDX2, HSD17B10, MOB2, PRPF38A, EXOSC6, PFKL, MRPL13, HSP90B1, DNAJA1, VCP, NIPSNAP1, CIRBP, TRIM21, RPS27A, AGK, VDAC1, MRPS28, SCO2, XRCC6, PTPRE, DCAF13, NOP56, YWHAQ, PSMD3, MRPL12, POLR2L, PCBP2, CPT1A, RPS8, ARGLU1, ACTN1, CLPX, RPL4, PFKM, PPP1R9B, UQCRC2, PPHLN1, SPTBN1, NT5C2, U2AF2, TUBA4A, H2AZ1, SLTM, DSP, ANXA1, RAB5C, PSMC6, PRMT5, EDF1, CCT3, SMURF2, LSR, TPM3, MAP7, CARNS1, EIF3H, RPS25, TAB3, PSMC3, PCSK2, WDR77, LRPPRC, RPL28, RAPGEF1, ABHD14B, SLC25A22, RPS13, MCM7, RPL27A, HNRNPH2, CCT6A, XRN2, TMEM109, HNRNPK, PKM, COPB1, DARS1, HADHB, AGPAT5, PRRG1, LMNA, OXA1L, LTF, PSMD7, MT-ATP6, THOC3, PRKDC, RIOK1, ATP5F1C, EEF1D, DPM1, MGA, TUBA1A, MYO5A, SF3B3, PLSCR1, RBM28, ARF4, RPL7A, RPL7, MYO5B, RPL18, RBBP4, PPIB, PSMD4, PHB2, TARDBP, HSP90AB1, SEC61A1, PRDX3, TAB1, RPS19BP1, RPN1, EIF3CL, POLR2I, KPNB1, RANBP9, LIN7A, POTEI, GSTO1, PHB1, CTNND1, PSMD11, LYAR, MYL9, FLNA, SDHA, AHNAK, PFKFB3, CCT2, MAT2A, RPL36A, KRT8, PSMD2, SUMO3, AMOTL1, PRPF8, SARNP, USP15, EEF1A1, RPS28, APEX1, FSCN1, CNN2, U2SURP, CD2BP2, PCMT1, EEF1G, RBM10, RPS27, PSMC1, MYO1B, CORO1C, YWHAB, OGT, UQCRC1, GSTP1, TNXB, LMNB1, PRPF6, ALB, NAPG, RPS3A, CPNE8, ILF2, H2BC12, RPL10, ACSL5, TUBB6, RPL22, CAD, SNRPD1, HNRNPD, SMARCC1, ARHGEF10, SLC25A1, EIF4A1, STK38L, MRPL14, ENO1, EIF4B, DHX15, MYO6, SF3B2, SAMHD1, PRR7, RPL31, PABPC1, PSMC4, COPG2, ATP5F1A, LGALS1, RPL26, TPM1, MYH11, CLNS1A, DOCK7, NASP, SNRNP27, SUB1, NPM3, MEX3A, RECQL5, TAF12, RPL11, TRIP6, S100A6, IARS1, DHX9, DSTN, PRPF31, YBX1, MPRIP, RPS3, MYO1F, SRSF1, RBM3, RPLP0, PRRC2A, ABCD3, GART, YWHAZ, DCAF10, MYO1D, E2F7, MAP4, BRCC3, KRT16, ACAT1, PPM1B, NUP93, SEPTIN9, RPL37A, TOMM34, EFTUD2, RPS4X, TMEM151A, ACTBL2, GSPT2, HNRNPR, SCYL2, PGAM5, RBM39, COXFA4, PPP1R12A, YWHAE, PHF5A, TAF15, SYT9, SRSF2, IVNS1ABP, GSTO2, KRT9, PDGFA, RPS7, PYCR1, HMGA1, GSR, NUDC, MYH10, N4BP3, EIF3D, HDGF, MYO18A, HSPD1, FIP1L1, KRT17, HLA-C, TCP1, FLNC, HNRNPL, ARRDC1, CHD5, COPRS, SLC27A4, RCC2, PSMD8, RPS11, DNAJA3, CHP1, SNRNP70, OAT, POLDIP3, TSC1, PFKP, TUBB, LDLRAD3, TOMM22, GAN, RPL24, ACADM, SPIN1, IMPDH2, PHGDH, PSMD12, KRT18, DYNC1H1, PPIL4, SUN2, TUBG1, KRT73, EIF3B, RPS5, ATP5F1B, NEDD4L, ATP5MF, NOLC1, NACA, QPCTL, PSMB6, SNRPA, ACTC1, RPS6, SEPTIN11, RPL8, SLC2A1, PDLIM5, MCM5, KHSRP, ARL1, TUBB3, KRT2, HSPA5, TMEM92, MYO5C, SLC3A2, SFXN1, PPP1CC, HSPB1, CTSB, FBL, POLR2A, KRT14, LIMA1, SPINDOC, SYNPO, MAP3K7, LRRC47, RPS15A, KIF21B, DGCR2, IMMT, RANBP2, RPL35, ATAD2B, IGF2BP2, HNRNPU, DDX46, SNRPA1, EEF1B2, SRSF11, LUC7L3, RUVBL2, SERBP1, RPS23, SNRNP200, GFPT1, RPN2, EIF3E, SSR1, GTF2F2, ATP2A2, TPM4, SPTAN1, TMPO, MFAP1, PTBP1, PRDX1, TRIM22, CAPZA2, NONO, SLC25A5, FN3KRP, PSMC5, ATP1A1, NAP1L1, HNRNPC, CAPZA1, PFKFB2, SLC35E1, TMA16, CCT7, POLR2C, EIF3F, DDX17, DNM2, FAM32A, EIF3M, MYO1H, NDUFS1, HNRNPA1, CYC1, OCIAD1, GNB2, SLC25A6, RARS1, HNRNPA3, AKAP12, CLTC, RPL21, HNRNPF, RPS12, PKP3, JUP, MYL6, RSRC2, RPL23, ATP5PB, KHDRBS1, HMGB1, BCLAF1, ARPC4, H1-3, H1-0, NOP14, PUF60, XPO1, CAPZB, RPS10, LATS1, DDX5, PKP2, EEF2, AHCY, FHL2, COPG1, IFITM3, USP10, GATAD2A, PPP1CA, RFC2, FASN, TUBB4B, TADA2B, GNAI3, CCT5, POLR2B, KRT1, ATP5PO, NUCLEOLIN, SNRPD2, SFPQ, RPL38, SVIL, XRCC5, DSG2, EIF3K, DDX21, SPECC1L, FUS, DAZAP1, NUDT21, ACAP2, CDK5RAP1, EIF5A, MTCH2, TXNDC12, FLII, CPSF7, ACTR1A, RUVBL1, NME1, EPRS1, MRPL38, ATP6V1A, ACTB, MTHFD1L, NEBL, SUPT16H, ARPC1B, PPIA, SLC16A3, SART1, CMBL, MRPS9, TRIM28, NQO1, DCTN3, PTS, UGDH, YIPF5, RPS24, H2BC11, MYO1C, CDK1, EIF3I, ATP5MK, ITGB4, NUMA1, RPS18, RPA1, ENAH, YWHAH, HSP90AA1, NOL7, CCDC85C, SYT11, FLNB, ATAD3B, CPOX, SLC25A11, EIF3A, SEC61B, NDFIP1, PPA1, RPL17, EIF1AY, CCT8, ADAM8, SF3A1, YWHAG, ACTG1, LUC7L2, DDX41, RPS27L, POLR2D, OTUB1, PRPSAP1, AMOTL2, KRT10, AP3S1, RPLP1, MYH9, COPA, MAGEB2, RPL6, PSMC2, AHSA1, GTF2I, PLEC, DDB1, PRDX4, TOP1, THRAP3, POLR2E, MCM3, DHCR7, RPS2, HSPA8, RCN2, LSM14A, TAF4, MAPKAPK5, SF1, HSPA9, SLAIN2, COPB2, HNRNPH1, TUBB2A, SF3B1, DDOST, FAU, TUFM, POLR2J, ANKFY1, RBM25, CHCHD3, TJP1, ABLIM1, HNRNPM, YTHDF2, RPS16, PPP2R2A, PRDX6, RAN
Column: jci-135-173994-s154.xlsx-Interaction_MS_for_Flag-NEDD4L-Gene_Symbol

Paper: PMC11785928
